Source: Rummagene, which extracts columns of genes from supplementary tables. Genes are given as human symbols even where the study used another organism, and not in the table's order.

Genes (20): GLE1, TARDBP, HNRNPA1, CHCHD10, SQSTM1, VAPB, GLT8D1, VCP, SPG11, SIGMAR1, MATR3, ATXN2, CCNF, SOD1, ERLIN2, FUS, TIA1, DCTN1, NEK1, PFN1
Column: v1.xml-Table_1-Gene_Symbol

Paper: PMC6834907
